Paper: PMC5361650
Source: Rummagene, which extracts columns of genes from supplementary tables. Genes are given as human symbols even where the study used another organism, and not in the table's order.

Column: v1.xml-Table_4-Gene_Symbol
Genes (6): SEMA3B KRT10 TFF3 SLC51B ARSD FOS
